Paper: PMC9822106 (part 132 of 178)
Source: Rummagene, which extracts columns of genes from supplementary tables. Genes are given as human symbols even where the study used another organism, and not in the table's order.

Column: pcbi.1010761.s009.xlsx-Epi_GEMs-V5848
Genes (33): ZNF43, MATK, TVP23C, KLHL17, TNFRSF1B, SCN9A, LRIG1, EGLN3, NSG1, PRAM1, LAX1, TSPAN32, COL19A1, PIF1, THEMIS, TMEM156, IFI6, ADGRG3, PDLIM3, MAGEH1, ENPP5, ZNF526, SERPINA1, CEP85L, NCAM1, ZNF528, PCDH12, NPIPB5, AQP9, WNT2, SLC35E2B, ZIK1, TTC21A

Column: pcbi.1010761.s009.xlsx-Epi_GEMs-V5849
Genes (35): ADA2, KLHL17, KLK11, CCR1, SMIM22, TMOD2, GAPDH, RIC3, KCTD21, ESAM, MSR1, BLM, TSPAN2, ZNF169, KLRC4, SLC16A11, DRAXIN, PLEKHO2, CXCR6, COLGALT2, ZCCHC18, CLCN6, RUBCNL, ETV1, PIGR, SMAD9, SST, KIR2DL3, COMP, TESC, OPRM1, DPYSL2, AMTN, SARM1, S100A4

Column: pcbi.1010761.s009.xlsx-Epi_GEMs-V5850
Genes (40): KBTBD8, FBN1, ZDHHC2, CD40LG, LRRK2, YY2, SNX20, TBXAS1, NLRP2, MMP7, ZNF844, CD69, FZD10, FPR1, ZNF382, REM2, LRCOL1, PIGR, ZNF566, CD28, FCER1A, PRRX1, KLHL17, RADX, NCOR2, CST3, CAVIN2, JAKMIP1, COL7A1, KLRK1, CR2, PRAM1, SBK1, CD5, RASGRP3, COL11A1, CD163, EBF1, TAS2R14, ESR2

Column: pcbi.1010761.s009.xlsx-Epi_GEMs-V5851
Genes (33): FCAR, TAGLN, STMN1, FOLR2, NEIL1, ZNF506, STXBP6, SHISAL2A, EMP1, IL2, ANKS1B, ACSM3, LIN7A, KLRD1, CADM1, ALOX5AP, VNN1, POLI, RND1, SEMA7A, PCBP3, KLRF1, PROSER3, RGS5, FGL2, KLHL17, CD79A, SLCO2B1, ZNF439, SFRP4, TMEM71, RHOBTB3, PALM

Column: pcbi.1010761.s009.xlsx-Epi_GEMs-V5852
Genes (42): ADGRE1, IL10RA, OTULINL, ZNF37A, RAB29, CD163, PROK2, TNFSF13B, PMCH, NBPF3, FPR2, G0S2, RNASE1, ENHO, IL2RA, KIF19, C12orf75, RTN1, AKAP5, SERPINB9, P2RY10, ZNF385D, KCNMB3, GIPR, KLHL17, ARRB1, ZHX2, CALCRL, ADAP1, SAP25, CYP4V2, PLAC8, SCGB1A1, STRADA, XCL2, IL12RB1, CEACAM4, APBB1, ZCCHC18, GZMH, VNN2, COL8A1

Column: pcbi.1010761.s009.xlsx-Epi_GEMs-V5853
Genes (37): TGFB3, PTGIR, ALDH2, KIR2DL1, CHST13, C1QA, FRMD4A, GREM1, IL2, REM2, KIF21B, CFP, CXCR6, TPSAB1, SLC18A2, APLN, COMP, MME, PROB1, SYTL2, RARRES1, CST6, ESM1, ACTG2, ZNF761, CNR2, S100Z, TNFRSF1B, SAT1, RNF157, GSN, TK2, GPR171, IL10RA, PDE3B, RAB13, KLHL17

Column: pcbi.1010761.s009.xlsx-Epi_GEMs-V5854
Genes (37): SIGLEC10, SFRP4, CD3G, LAX1, JAKMIP1, B3GAT1, GAB2, KLHL17, RAB33A, DPT, CPA5, CLEC10A, LY9, GPAT3, PPP1R14A, FGR, LMTK2, ZNF347, PDE9A, TESC, CHRNA1, PABIR3, CCR5, PNMA5, REM2, SNX20, PDGFRB, FCGR2B, PCED1B, PCSK1N, SLC25A35, TINAGL1, APBA2, STXBP6, KRT81, FRY, MAP3K10

Column: pcbi.1010761.s009.xlsx-Epi_GEMs-V5855
Genes (30): PLAGL1, FOLR3, ACKR1, CCDC152, PNMA5, ZBTB16, KLHL17, IGF2, INKA2, MCAM, KLRF1, C12orf42, STAC3, ICA1, MAPRE2, SRGN, GUCY1A1, PARD6A, ZNF354B, TNFRSF17, S100Z, CD27, CD93, JHY, CTSG, TLR10, ABTB3, TAF1A, CPM, CXCR2

Column: pcbi.1010761.s009.xlsx-Epi_GEMs-V5856
Genes (39): HBB, ITGAM, OLFM2, TMEM71, RDH5, CLDN14, ZBTB32, UTS2, KLHL17, RHOBTB3, IL36G, CCL11, CD52, RASGRP1, STAP1, CAPN3, CCL4L2, ZMYM3, IL12RB1, CD300A, LRRK2, SLA2, PLXDC1, CCL3, TAMALIN, KRT23, ZNF615, IL10RA, HSPB8, IL2RB, ADGRE1, MAP4K2, LST1, TGFBI, FCGR2A, PYROXD2, CD74, C2CD4B, ZNF417

Column: pcbi.1010761.s009.xlsx-Epi_GEMs-V5857
Genes (33): CD4, CPLX1, ADGRE1, S100Z, C19orf47, SIRPG, ADAM19, ODAPH, CLEC12A, CD40LG, C2CD4B, ARMH1, PHACTR1, GSN, CPA5, PYHIN1, SAMD3, FN1, HSPA2, LASP1NB, KIR2DL4, TNNC1, BNC2, DISC1, SPIB, PTGIR, CDH6, SORBS2, GGT1, TSPAN2, KLHL17, GDPD5, LHFPL6

Column: pcbi.1010761.s009.xlsx-Epi_GEMs-V5858
Genes (35): SYTL2, PALM, PIK3AP1, SRCAP, ITK, ZNF793, GRAP, APBA2, SLC14A1, BCKDHA, LRRC2, ICA1, COL5A3, LIN7A, TXN, PRG4, ST8SIA1, THEMIS, HSD11B1, SMIM43, ABI3, ZBTB39, ZEB1, KIR3DL2, KLHL17, EMP1, PCED1B, CCDC170, SLC24A4, ADAMDEC1, TPSB2, ASGR1, MT1M, GPRASP1, KIR2DL3

Column: pcbi.1010761.s009.xlsx-Epi_GEMs-V5859
Genes (37): TOGARAM2, MCF2L2, ZNF738, ARAP3, TIMP2, MCTP1, RASSF2, SHROOM4, CLEC4G, TSPAN32, OLFM2, FMO4, NID1, ENTPD1, KLHL17, MMRN1, SBK1, MATN3, SLFN12L, TRIM66, DGKE, MS4A2, ANKRD28, PDLIM4, MME, TAGAP, GPR171, KMO, MAP1LC3A, EPB42, MARCKSL1, ACP6, ADGRG3, RGS18, ZBTB32, C12orf60, ACKR4

Column: pcbi.1010761.s009.xlsx-Epi_GEMs-V5860
Genes (36): FZD3, ALDH5A1, GRAMD1B, ERMN, LRRC7, KLRK1, KLHL17, MCAM, AZGP1, DUOXA2, CTSB, RNASE7, LTA, ITGB2, CARD11, MAN1A1, HOXD9, PALM, PPP1R14B, SCN3B, CCR6, JAK3, UCHL1, ZNF585B, ID2, CSF3R, BPIFB1, MUCL1, SOX17, BCL2A1, SIT1, OTOA, TIMP3, MPP7, DOCK2, ZNF284

Column: pcbi.1010761.s009.xlsx-Epi_GEMs-V5861
Genes (31): P2RY8, KLHL6, IFFO1, CCL17, THEMIS, CD3G, ASGR1, ZNF891, DNASE1L3, CCRL2, TMEM131L, RGS4, FBLN5, HFE, ZNF675, SRPX, TXK, IL17A, MYOM2, ZIK1, ZNF831, SMIM43, THSD1, SAT1, DPP4, SLAMF9, PRF1, APOD, PRSS23, INHBA, KLHL17

Column: pcbi.1010761.s009.xlsx-Epi_GEMs-V5862
Genes (39): KLF8, PLCB2, SH2D1A, FXYD6, FPR1, APCDD1, PHLPP2, LTA, COX4I2, ABCB1, VIM, KLHL17, PDLIM4, STS, GPR171, LTF, PAX5, ST3GAL2, SNTB1, TRPV2, TNNT3, IL10RA, ADA2, AIF1, KANK3, PYHIN1, FILIP1, IRF4, DERL3, CLCA4, FCN1, MMP17, CTLA4, FABP4, ZNF665, APLN, SPINK6, ARMCX3, APBB1

Column: pcbi.1010761.s009.xlsx-Epi_GEMs-V5863
Genes (33): RLN1, POLG2, STXBP2, GPR162, CD22, SGTB, KLHL17, CD1D, MYOM2, FCGR2B, JHY, CD8A, CEP128, CTSK, ZNF701, TMEM158, CXCR3, ZNF440, TFR2, EMP1, CXCL5, CTSL, INPP4B, IL9R, TSGA10, SPP1, FNDC1, LPL, NCR3, SERPING1, KLRC1, TMEM244, C1QC

Column: pcbi.1010761.s009.xlsx-Epi_GEMs-V5864
Genes (32): RUBCNL, TTC21A, NTRK1, IL17RB, JAML, CCDC144A, PPP2R2B, APLN, KLHL17, OLFML3, POU5F2, CD209, S1PR2, SPRR1B, SULT1C4, MB, ADGRL4, TNNC2, ESR2, FES, GPX1, PLAC9, COXFA4L2, MSL2, IPCEF1, SETBP1, PLXDC1, ZNF582, LMTK1, GBP5, RAB39B, SERPINB2

Column: pcbi.1010761.s009.xlsx-Epi_GEMs-V5865
Genes (41): TCN2, KIR2DL4, TATDN2, LYNX1, SLC40A1, CDKN2A, MPP1, EBF1, GOLGA8Q, KLHL17, SLC8A1, C3AR1, TNNC1, FCRL3, BCKDHA, ZNF441, ARL11, IL36G, ARHGAP26, CHST15, CIMIP2B, PIEZO2, FCRL2, STARD9, HAL, LDB2, CXCL12, S100P, P2RY10, SUGCT, VCAM1, MYLK, BRICD5, IQCN, CXCL13, ACRBP, PLA2G7, ZNF879, ADAM28, PCBP3, ZNF527

Column: pcbi.1010761.s009.xlsx-Epi_GEMs-V5866
Genes (38): POMC, NLRP12, MATK, SPP1, IKZF4, APBB1, NLRP3, NNMT, CNR2, RAB33A, NFAM1, MAOB, CXCR5, PRELP, SHD, SGPP1, AMT, PAQR8, RIC3, SIGLEC10, PRKCQ, ZNF528, ZNF14, NEXN, GJA4, LYPD2, CXCL5, SLC9A8, NTRK1, ZNF347, KLHL17, LILRA2, ZNF80, MS4A4A, AKR1C2, SLC4A8, AIF1, ERP27

Column: pcbi.1010761.s009.xlsx-Epi_GEMs-V5867
Genes (42): WDR7, NAALADL1, FOXO4, SCT, TNNT3, DPEP2, CD1C, NEFL, KIZ, KLHL17, ANGPTL2, ADGRL2, OPRL1, SCN3B, C1QC, CPNE5, SFRP2, NPIPB4, MAN1C1, SH2D1A, HOXB4, CHI3L1, IFNG, CLEC4D, DNHD1, RSAD2, ABCC10, GBP5, COLGALT2, NTS, LIMS2, APOA1, KLRC4, ADM5, SPRR2G, CLDN14, CTLA4, KLK10, PHF7, ENPP2, PAX5, TMSB15B

Column: pcbi.1010761.s009.xlsx-Epi_GEMs-V5868
Genes (34): PRRX1, ZNF626, FAM162B, GPC3, ST6GAL1, NAP1L2, ST3GAL2, IL36RN, FUT7, CRTAM, TESPA1, MYL2, IL12RB2, HK3, LCN2, KRT14, ZNF256, TRAT1, ZNF585B, ATXN7L2, SAMD10, CD160, LILRA6, EPB42, IL24, RGS18, ALDH3B1, VSIG1, GPRIN3, NPHP3, KLHL17, PAX5, IL10, LMNB1

Column: pcbi.1010761.s009.xlsx-Epi_GEMs-V5869
Genes (34): HSPA1L, CCL7, KLHL17, SULT2B1, SNED1, ADGRE2, LIM2, HOXB2, ZNF155, MMP17, TIGIT, ACVRL1, CLCN6, MPHOSPH9, MXRA5, LTA, NIBAN3, LRRC26, TMEM156, ZNF257, SAMSN1, KIR2DL3, LYPD2, SCN9A, PLCG1, TMEM100, LYN, GAS7, DPF3, ZNF107, LMNA, RNASE7, CST7, MEF2C

Column: pcbi.1010761.s009.xlsx-Epi_GEMs-V5870
Genes (37): ACTG2, SAMD10, ZNF775, SAMD9L, MUC4, CCR4, SLC2A13, SLC7A7, HYAL2, CALD1, GNG8, MESP1, C3AR1, TSHZ3, GPR18, CST3, RAMP3, KLHL17, GPR27, ZNF865, THSD1, S100A4, SARDH, PGLYRP2, RBP5, FAIM2, NOD2, CLCA4, ZNF25, ATP8A1, SLC25A35, TUBA1A, ZNF585A, GSPT2, STEAP4, BST1, HACE1

Column: pcbi.1010761.s009.xlsx-Epi_GEMs-V5871
Genes (32): FXYD2, ADAP2, NLRP2, PPM1M, NBPF9, CCL13, SLC16A7, FAIM2, ZNF420, CD2, HSD11B1, ATG9B, KCNQ1, GSTA1, ASPHD2, ODAD3, LAIR2, TMEM244, SLC8A1, GLIPR2, P2RX7, SLC51A, CDH5, TRANK1, HRH2, ZNF865, SCN9A, SLC6A14, KBTBD11, LGR6, NFE2, KLHL17

Column: pcbi.1010761.s009.xlsx-Epi_GEMs-V5872
Genes (37): CFP, RHOU, ZBTB32, PLPP1, EPHA4, PCDH17, C2CD2L, KRT19, ST8SIA1, CACNA1A, EREG, CD300LB, SLC1A7, PCSK1N, GATA2, GLIPR2, VSIG4, CD101, COXFA4L2, TTC21A, TNFSF4, SELL, DNAH1, UTF1, ZNF493, C16orf54, THEMIS, TLR8, GIMAP7, BCAS1, RBP7, PCOLCE2, ADAM15, KLHL17, IFITM3, CXCR3, SLITRK4

Column: pcbi.1010761.s009.xlsx-Epi_GEMs-V5873
Genes (41): EDN2, ALOX5, ZNF320, ZKSCAN3, CYTH3, IDO1, SENP3, KLHL17, GATD3, LY86, LIN7A, PTGIR, ADA2, CLDN10, TDO2, BEX5, TNFSF12, MFAP5, GRAMD1B, CDH5, SPI1, SHISA2, PDGFRB, ZNF304, CXCL13, SPNS3, LMTK2, CPNE7, ZNF708, PDK4, OSCAR, CARNS1, CHRNE, PDGFRL, KCNG1, CLDN14, SCT, TIGD7, OLFM2, NLRC3, CD3G

Column: pcbi.1010761.s009.xlsx-Epi_GEMs-V5874
Genes (41): IRAG2, ZNF793, STXBP2, EREG, HTRA3, KLHL17, MPZ, ZNF320, AQP9, RASA3, MEST, LASP1NB, HIGD1B, CELA1, PADI4, ADAMTS10, SEMA6B, SLAIN1, POFUT2, SYT15, ZNF155, CSF3R, MMP7, CD244, CLCA4, CLDN10, GJB2, FRMD3, LMNA, TMIGD2, PXDN, SST, FZD3, COL5A2, TMEM71, METRNL, PDCD1, CARMIL2, FCAR, CHRNA1, TMEM255B

Column: pcbi.1010761.s009.xlsx-Epi_GEMs-V5875
Genes (32): ZNF280B, CHRNA1, GIMAP6, PCBP3, KLHL17, TUBGCP6, C1QC, KLHL6, GAPT, HSPB1, GPR27, JAML, PLXDC1, ATP2A3, DENND1C, VAV1, ZSCAN12, SLA2, AGER, HIC2, BLK, SYNE3, SIRPG, LILRA5, RETN, ZNF345, PDGFRL, PTX3, AGAP2, CX3CR1, CLIP4, GZMA

Column: pcbi.1010761.s009.xlsx-Epi_GEMs-V5876
Genes (35): SARDH, ITM2A, IL36RN, PLAAT2, LMNA, F13A1, MEF2C, CD4, ZNF445, CCN5, KLHL26, CARMIL2, CALHM6, KLHL17, P2RY13, AQP9, NBPF20, ITGA9, KIF21B, C2, SEMA6B, KLHL25, MLC1, ZNF577, MAP1B, MAPRE2, LRRN3, PIGR, ALPL, TIMP1, PRH1, AKAP12, ZSCAN18, TMEM170B, DOP1B

Column: pcbi.1010761.s009.xlsx-Epi_GEMs-V5877
Genes (33): PYHIN1, DES, ZEB2, ZNF43, CD36, TMEM176A, JAML, COL14A1, RPS3, ZNF211, LILRA4, FAM25A, NAALADL1, WNT2, ANKDD1A, GIPR, SFRP1, ZNF74, KLHL17, CCL4, TMEM71, ESR2, SRCAP, KIF19, CXCL13, KYNU, ZNF287, B3GAT1, CRTAM, CD72, MFAP5, PALM, HAS1

Column: pcbi.1010761.s009.xlsx-Epi_GEMs-V5878
Genes (40): IL10, IL12RB1, S100A4, FPR1, MT1M, PCDH9, ADHFE1, VCAM1, ZNF573, PDGFD, AMTN, PTPRB, CLEC4D, NMUR1, TMEM229B, PCBP3, PRR4, CCR7, MTF1, TNNT3, TIGIT, ZNF506, BTLA, ZNF275, KLHL17, GPR65, RAMP3, ZNF287, TOGARAM2, SLC8A1, RLN1, NCF4, ICOSLG, VPS18, RARRES1, TAMALIN, PAGE2, POMC, ZXDA, TANGO6

Column: pcbi.1010761.s009.xlsx-Epi_GEMs-V5879
Genes (33): MSMP, KRT23, CD3G, RASA3, FLT1, ARMH1, TCL1A, PROK2, ASPM, NOD2, CCL19, AGMAT, LASP1NB, COL6A2, SOX18, EPCIP, ARRB1, GAPDH, MS4A7, NR4A3, SPRR2B, AFAP1L2, ICOS, DRAXIN, CCDC180, DPP4, F5, IL10, FOLR3, PLCL2, SMIM43, KLHL17, KLK8

Column: pcbi.1010761.s009.xlsx-Epi_GEMs-V5880
Genes (42): SCN3B, XCL2, LYVE1, SLC51A, F8A3, ANKH, LRRC25, SIRPA, LIN7A, CD8B, GPR18, RPL3, KLK1, ZNF347, ACKR3, GATA3, CP, ZNF528, LIPH, SYNM, GSPT2, PIEZO2, CST7, KLHL17, ZNF350, CXCR6, TCL1A, MRPL38, GPRASP1, RLN1, SERP2, HASPIN, ITPR2, CYP4V2, PGBD4, AIF1, SPP1, FAM167B, CLNK, NCKAP5L, KLRC4, KCTD21

Column: pcbi.1010761.s009.xlsx-Epi_GEMs-V5881
Genes (35): CD300A, IGF2, FUT7, MAN1C1, CACNA1A, IL1R2, ZNF320, POSTN, SEMA7A, L3MBTL4, RAMP3, KLK8, LY9, ACTC1, KIR2DL1, LRRK2, PAGE2, ZNF546, PDE1B, KLHL17, TNFRSF13B, JAKMIP1, TWIST2, SLAIN1, BNC2, GSTA1, ACRBP, ZNF319, AEBP1, RPL3, SLC2A11, PPIAL4G, IRF8, SGIP1, ZNF665

Column: pcbi.1010761.s009.xlsx-Epi_GEMs-V5882
Genes (36): TIMP1, KIF19, LY6G5C, PIP5K1B, CATSPERG, PBX4, ZNF280B, MYO7A, KIR3DL2, GOLGA8Q, STEAP4, STATH, KRT86, SPRR2B, CLCA2, CD177, CTSK, MS4A6A, MS4A7, CD14, TSPAN2, ADAM19, SATB1, MATK, CLCA4, AMIGO2, CAVIN1, FGFBP2, CCL23, ATP2A3, HGF, KLHL17, ZSCAN18, UBE3D, KRABD2, ENO3

Column: pcbi.1010761.s009.xlsx-Epi_GEMs-V5883
Genes (33): C1QTNF3, NCF2, GSPT2, CD86, CABP4, ASNS, QTGAL, RAB37, RASSF2, SLC43A1, FGR, CTLA4, IL9R, NR4A3, ZNF700, CMTM2, TIE1, SPRR3, KANK3, SULT1B1, ZNF441, FAM169A, NPIPB4, INAFM2, NFAM1, FDXACB1, KIF21B, CXCL16, SLFN12L, ELN, KLHL17, ZNF319, CFP

Column: pcbi.1010761.s009.xlsx-Epi_GEMs-V5884
Genes (35): RTN1, BCAS1, SLC18A2, MYO7A, GALC, TFEC, CXCR6, GDPGP1, POU2F2, TRIM23, TMEM176A, RAB31, RASSF2, ZNF347, PILRA, TOGARAM2, WNT2, ZNF879, IL10, RASA3, TM4SF18, C2, PPM1L, ZNF675, TMEM156, RHPN1, EMB, GIMAP8, SOCS7, CD34, OSBPL7, KLHL17, GSPT2, DBF4B, FAM78A

Column: pcbi.1010761.s009.xlsx-Epi_GEMs-V5885
Genes (36): USP21, LILRB1, KDR, KLRC2, SAMSN1, FAM13C, OMD, SLC6A16, COL17A1, KLHL17, RELN, ACSL6, ADCK1, GNGT2, ZGLP1, LAIR2, SYNE3, ZNF571, ST6GAL1, CST1, KIAA0513, NMUR1, CXCR3, MRGPRF, BICDL1, VIM, ZBTB16, CD300C, TAL1, CP, PYROXD2, AGER, PLAAT2, CPLX1, CCR5, ZBTB32

Column: pcbi.1010761.s009.xlsx-Epi_GEMs-V5886
Genes (36): PIK3CD, SCML4, TRIM58, INSL3, SPNS2, FRMD4A, CD93, AK9, MYL1, ZNF347, CD6, ITGAX, TMEM144, MYCT1, PDGFD, HOXB4, FAM169A, CLCA4, ZNF429, TWIST2, CES1, CTSZ, PRDM8, CMTM2, CABP4, PLCE1, IL10RA, PAPPA, ADAT2, MAOB, CARMIL2, ANXA3, KLHL17, ZNF550, RNF122, MATN2

Column: pcbi.1010761.s009.xlsx-Epi_GEMs-V5887
Genes (29): CCR1, POLR2J2, NTS, EGFL6, SLX4, RGL4, KLHL17, TMPRSS2, LCE3D, SPNS3, PLXNC1, NAP1L2, SMAD7, FGF4, TASL, USP35, CD2, FAM184B, ITPKB, GPX1, MEF2C, GZMM, MME, ATP2A3, PMCH, TGFBR3L, ASGR1, DKK1, ABI3

Column: pcbi.1010761.s009.xlsx-Epi_GEMs-V5888
Genes (36): COL11A1, SH2B2, AMT, ZNF256, PDZD4, OSBPL7, ZNF583, COCH, NCCRP1, TSPAN7, MMP25, MUC16, NAP1L2, SCN3B, SCN1B, SNTB1, FDCSP, S100Z, TTN, B3GNT7, KLK10, CATSPER1, STAB1, ZNF493, GAB3, CLEC4C, HOXB2, ADCY4, SERPING1, STARD9, KLHL17, GPR18, KYNU, LRRC2, OLFML3, IRF8

Column: pcbi.1010761.s009.xlsx-Epi_GEMs-V5889
Genes (36): HP, PREX1, HDC, ZSCAN16, IGIP, CLDND2, CYTH3, DPP4, SORBS2, CMKLR1, LAT2, CNTNAP3B, MXRA8, SOWAHD, SAMD3, CRCT1, CATSPER1, PSAP, FAM25A, STAB1, LYG2, MUC16, LIN7A, LRRC37A2, VILL, CD59, TCAP, RCSD1, DHRS9, KLHL17, NEXN, KLRC1, CD36, MAGEE1, LILRA5, SLC40A1

Column: pcbi.1010761.s009.xlsx-Epi_GEMs-V5890
Genes (44): SAP30, ZNF347, SELE, CST1, ZNF284, MT1H, KLHL17, KIR2DL1, ADAMDEC1, SNCA, FOLR3, KCNQ1, SLC1A7, STEAP2, RNF157, POU2AF1, SDS, CLEC4E, IL2RA, KIF19, SLFN11, TNFRSF1B, SRPX, ZNF626, PRKAR2B, ZEB1, AK5, LCAT, ZNF500, SNCG, ADAMTS4, ITM2A, CCDC88A, PDCD1, FGR, DEGS2, ARHGEF6, MASP1, MYBL2, NFATC2, NLRC3, C1orf162, TCAF2, SELP

Column: pcbi.1010761.s009.xlsx-Epi_GEMs-V5891
Genes (35): BLK, ZNF551, ZNF675, RADX, TBC1D19, LST1, TMEM255B, SLC16A6, TMEM156, COL8A1, KLRG1, ANKH, CSF2, WBP2NL, COL11A1, STARD9, ADAP2, CACNA2D4, ZC3H12D, GJB6, KLHL17, TASL, KLRK1, LYN, TNFAIP6, PDGFB, KCTD21, SFMBT2, HSD11B1, WBP1, KDR, TNXB, MMP12, CXCR6, CXCL5

Column: pcbi.1010761.s009.xlsx-Epi_GEMs-V5892
Genes (37): TMEM135, FCRL6, ITGAX, ACADSB, NAMPT, ALDH2, AKAP5, SYT5, STS, CD226, C1QA, GAB2, MITF, GSPT2, GPR171, TNFRSF11B, ZNF880, RASGRP4, GRK5, ZSCAN12, ZNF554, HEPHL1, CENPF, SH2D1A, TTLL3, HAL, ZNF134, SLC14A1, GNGT2, GRAP2, INPP4B, FCGR2B, AQP3, ARSB, KLHL17, P2RY10, VAV1

Column: pcbi.1010761.s009.xlsx-Epi_GEMs-V5893
Genes (39): RPA4, GPR171, ZNF829, ZNF844, ITM2A, RLN2, FAM184A, PTCH2, IGFBP5, UBE3D, ENPP2, INSL3, AQP9, SELL, SERPINB2, SNAI2, S100A12, MMP12, BHLHE40, RNASEK, CPM, PDPN, DRAXIN, CFP, KIR2DL3, MYO15B, KLHL17, SYT5, HAVCR2, SAMSN1, KIR2DL4, ADCY4, VIPR2, ZNF181, TF, PAGE2, INTS6L, CAMK4, LGR6

Column: pcbi.1010761.s009.xlsx-Epi_GEMs-V5894
Genes (37): MT1H, SCIMP, RBL1, KLHL17, FASLG, TRIM58, ARL11, SYP, PRSS23, HOXB4, SLA, MICB, MCAM, TIPE1, MAL, DRC2, SLC18A2, SLC25A45, PIEZO2, ASGR2, ATP8B2, SLC35E2B, HCK, S1PR1, PCSK5, VSIG4, SULT1C4, EGLN3, RAMP2, NOMO3, MAGEH1, RIC3, CHIC1, ESR2, ADRB2, CD1A, NEK5

Column: pcbi.1010761.s009.xlsx-Epi_GEMs-V5895
Genes (36): KLRG1, KLHL17, OLR1, CDH11, MYH11, MBOAT1, LILRA2, YPEL1, FXYD7, ENO3, SBK1, RNASE2, CYSLTR2, ZNF230, H2AC25, DRAXIN, BPIFB1, TFPI, ARMCX3, SLC11A1, MLC1, ZNF256, CCDC141, SRCAP, ARHGEF9, ZNF382, ZNF880, ZNF445, IL11RA, F2RL3, ADGRE2, CTSG, CD79A, CD8A, AOC1, SPRR2B

Column: pcbi.1010761.s009.xlsx-Epi_GEMs-V5896
Genes (33): ZNF829, ESR2, KLHL17, MAML3, ZNF441, ITGA4, GRAP, DPP4, ERMN, CPNE5, SAMD3, AGO4, PLXDC1, CD200R1, NCR1, FOLR2, RAB13, CADM1, ACSL6, ZNF563, SOBP, NCKAP5L, RNASE6, SCYL3, TTN, FAP, FILIP1, JHY, TOR4A, SCGB3A1, ZNF320, ARL11, COL1A2

Column: pcbi.1010761.s009.xlsx-Epi_GEMs-V5897
Genes (41): IRF8, SLC1A7, CD160, SULT1B1, CFP, LAIR2, TMEM200A, TNFSF8, CCL3L3, AMTN, MT1H, CLIP4, GIMAP7, FOXP3, SPHK2, TMEM88, GSTP1, PDGFD, RCSD1, DPT, ZBTB32, ZNF484, NBPF9, SLA2, ZNF829, KLRC1, COL1A1, COL9A3, SYP, KLRB1, VSIG4, SIGLEC14, ANKRD35, INPP4B, PIGR, CD5, MMP25, JAKMIP1, NTS, CTSW, KLHL17

Column: pcbi.1010761.s009.xlsx-Epi_GEMs-V5898
Genes (38): LST1, IL18RAP, PLCL1, SLCO2B1, COL18A1, LRRC25, TNFRSF13C, HIGD1B, HASPIN, KRT1, CHRNE, TTN, TLR1, PADI4, ZNF525, UCN, OPRM1, CX3CR1, KLHL17, SERP2, ANKS1B, CXXC5, SETBP1, ADAM28, CSF1R, NCKAP5L, MMP12, H2AC25, IL9R, TTC16, VSIG1, POSTN, SLC11A1, ZCCHC18, SLC40A1, ABI3BP, KLRB1, SLA2

Column: pcbi.1010761.s009.xlsx-Epi_GEMs-V5899
Genes (34): CD101, ADAMTS2, CD40LG, FAM162B, KLHL17, LRRC8C, TFR2, KCNMB3, CCL4L2, ECM2, ALOX5AP, TSPAN2, NCOR2, P2RX5, IL10, MS4A7, PDE3B, IL33, CSF3R, PTPRB, SCGB1A1, LY96, FXYD7, COL3A1, ZNF671, CLEC4E, FAM78A, C12orf42, ZNF563, FUT8, TNFSF14, CCL19, MROH8, IFFO1

Column: pcbi.1010761.s009.xlsx-Epi_GEMs-V5900
Genes (37): CYYR1, SEMA3A, KCNJ8, MEF2C, HTRA1, IVL, CD72, ZNF331, GIPR, SAMSN1, CDH5, KLHL17, TOX, LAIR2, MGST1, KLK11, GCNT2, CPVL, CEACAM4, PIEZO2, PRKCQ, ICA1L, FRMD4A, TASL, CEACAM5, DEFB4A, PABPC3, C11orf21, ZNF682, AGAP9, ARHGAP19, CD79B, KIR3DL1, GZMM, SPINK6, CASS4, FRY

Column: pcbi.1010761.s009.xlsx-Epi_GEMs-V5901
Genes (39): ABCB10, ABAT, LMO2, BIRC3, FZD3, NR4A3, ZFYVE28, ESAM, TRANK1, RASA3, RASSF4, GPRASP1, FAR2, MAP1B, GPR35, TAL1, C12orf60, NUPR1, PTGDR, EBI3, KLHL17, TOGARAM2, CD79B, S100A12, ZNF83, SCGB1A1, ST3GAL6, LGR6, SLA2, PDGFD, ZNF347, MCEMP1, TNFRSF1B, FXYD2, ZNF280C, ZFPM1, HRH2, LILRA2, COCH

Column: pcbi.1010761.s009.xlsx-Epi_GEMs-V5902
Genes (36): NMUR1, KLHL17, TNFAIP6, LRRC2, GGT1, GABRP, SIDT1, PRKCQ, WDR76, MUCL1, FCGR2A, ZEB2, IRAG2, TCF4, PAXIP1, RGS9, EFEMP1, SLC46A3, SPRR2D, KIF19, PCED1B, EGLN3, CLEC12A, MAP9, SLC51A, ARK2C, KIR3DL1, KRT4, PALM, PIEZO2, ZNF684, NPHP3, HDAC9, ETFBKMT, DOCK10, ADAMTS6

Column: pcbi.1010761.s009.xlsx-Epi_GEMs-V5903
Genes (33): MUC16, TBXAS1, NPL, SAMSN1, ARL11, SELL, CLEC12A, DIRAS3, GMIP, ST3GAL2, SH2D1B, ADAM28, TGFBR3, OTUD7A, ZNF304, KLK8, ZNF682, LCN2, CTSW, DAGLB, CD8A, KRTDAP, CXCR5, SRCAP, IRAG1, ZNF280B, CD9, KLHL17, NBPF9, TNXB, TTC12, ODAPH, OAF

Column: pcbi.1010761.s009.xlsx-Epi_GEMs-V5904
Genes (35): MMP2, CDH6, CCL17, SCML4, CALML5, SPINK6, ODAPH, C1QC, CLEC4G, OSGEPL1, RAB30, MRPS24, ASRGL1, CCL8, KLHL17, ECM1, PMP22, HK3, MMP14, TMEM273, CD180, PDK4, PLXNC1, IL33, FCGR3A, G0S2, PTGDR, TFR2, DKK3, CD163, PADI4, MS4A2, NLRP3, KMO, ZFYVE28

Column: pcbi.1010761.s009.xlsx-Epi_GEMs-V5905
Genes (38): SLITRK4, ZNF564, ARK2C, CIITA, CARD11, TMPRSS6, TAS2R14, ABCB1, OPRM1, CD302, RNF157, ACTL8, IL21R, FGD2, PIGR, JAKMIP2, CLDN15, SERPINB4, CXCR5, TMEM170B, SLC9A6, NMUR1, ANKRD44, SPEF2, SLC2A3, SSTR3, KLHL17, F8A3, TIMP2, CAMK4, CXCR2, IPCEF1, NCKAP5L, KDR, FBP1, ZNF507, FAM167B, EME2

Column: pcbi.1010761.s009.xlsx-Epi_GEMs-V5906
Genes (36): LIN7A, HHAT, PDZD4, ATP1A3, VCAN, ATP7A, WDFY4, MAL, GAB3, H4C16, ADAP2, TWIST2, ESM1, CCL4L2, ACTL8, NPC2, LIPH, SGIP1, ZNF275, PLEKHB1, FTL, KLHL17, ZEB2, CTSW, ZNF563, CRTAM, AEBP1, LST1, APOBEC3H, MME, APLN, GAS7, ANGPTL2, APOD, MS4A7, ELF3

Column: pcbi.1010761.s009.xlsx-Epi_GEMs-V5907
Genes (33): CMKLR1, NCF4, IL2RA, AIF1, SEZ6, SH2D1B, PLA2G7, LMOD3, TUBA1A, STEAP4, CD300E, KLHL17, CYYR1, ZNF417, GZMA, GATD3, C1QB, GPC3, CXCL5, SUMO4, INSL3, ZNF80, AMY2B, SERPINB3, IRAG1, LIN7A, LIMS2, BPIFB1, DOCK2, ULK4, FAIM2, GPRASP1, ACP3

Column: pcbi.1010761.s009.xlsx-Epi_GEMs-V5908
Genes (34): LAX1, ROBO4, IPCEF1, UTS2, NBPF15, APOBEC3H, PCED1B, TRIM66, CD3G, PLEKHB1, AGR3, PCOLCE, FCER1G, CD79A, KIR2DL1, F2R, RAB37, CPLX1, LIPT2, HEG1, NBPF20, PTGDR, MUCL1, PECAM1, CD244, RNASE2, C2CD4B, KRT86, PCOLCE2, SLA, KLHL17, SHROOM4, OLR1, TRPV2

Column: pcbi.1010761.s009.xlsx-Epi_GEMs-V5909
Genes (40): KLHL17, ZNF527, ZNF891, PLEKHB1, PGAP3, NPIPB15, KRT1, LRP3, KLK5, ZNF583, OTUD7A, PLA2G7, SNAI1, RNF157, CCL3, LST1, ZGLP1, CLEC12A, SPARC, NFIB, RASA3, DPEP2, MEFV, TMOD2, F2R, LGALS9B, CPA5, SULT1B1, SMARCD3, MT1H, ACCS, COX7A1, CD4, LPAR5, EGLN3, GPR183, ARRDC5, IL22, ZNF441, PDE1B

Column: pcbi.1010761.s009.xlsx-Epi_GEMs-V5910
Genes (35): VSIG1, IL2, SPRR2A, LY9, ANKDD1A, CD34, HIC2, GIMAP7, RGL4, KIR2DL4, SERPINB7, SLA, ZNF80, DMGDH, ZNF736, ATP1A3, MSC, DHRS9, KLHL17, ANTXR2, COL11A1, ENPP4, PXYLP1, SHISAL2A, CLDN14, CHST13, GHRL, TUBA1A, CYP2R1, FTH1, KLK11, GPAT3, NTNG2, IL13RA2, C5AR2

Column: pcbi.1010761.s009.xlsx-Epi_GEMs-V5911
Genes (34): SLC25A35, C1QA, ZNF808, MXRA5, MEOX1, KLHL17, PAK1, CYSLTR1, AGAP2, SPNS3, GPA33, KAT2B, MNDA, DYSF, CLNK, YJEFN3, SNX9, KLK6, ZNF583, AGER, SMIM5, ACSL6, CD177, CCL17, KLK10, ABI3, FHIT, ZNF671, ZSWIM1, SERPINB4, PTPN22, DLEU7, MGST2, FTL

Column: pcbi.1010761.s009.xlsx-Epi_GEMs-V5912
Genes (35): KLHL17, PCDH12, TTN, JCHAIN, GAB2, ZNF865, NBPF20, FGFBP3, SLC1A7, ADAM28, HACD1, CD163, SLC49A3, CCL22, CD80, IL18RAP, GAS6, ZXDA, SIGLEC10, CCRL2, ZNF41, CXCR3, AMT, IVL, LILRA6, NCAM1, ADGRE2, PRF1, LY6D, CYYR1, LILRA4, FCGR3A, TMPRSS6, GREM1, INSL3

Column: pcbi.1010761.s009.xlsx-Epi_GEMs-V5913
Genes (35): C1orf54, ISLR, GSPT2, RDH5, TNNT3, APOBEC3A, LYVE1, NMUR1, CALHM2, OMD, TIE1, RPS3, MYB, CST6, PRKACB, BICC1, FIBIN, TNFSF13B, HOXB2, FRZB, HBB, ROBO4, ZNF641, KLHL17, SYTL2, UTF1, MPEG1, ZNF540, TFEC, BTK, ABCD2, TTLL3, PRKCQ, PDZD4, ZFP82

Column: pcbi.1010761.s009.xlsx-Epi_GEMs-V5914
Genes (34): SH3TC1, KRT23, RLN1, CD33, CDH23, NIBAN3, TUBB, LRRC7, MFSD8, KRT75, MMEL1, NR2F1, GNGT2, MORN3, IL22, IL18R1, DOCK2, ALDH5A1, PLCL2, KLRC2, CCR4, CDYL2, EREG, CPNE5, TSHZ2, SDS, BNC2, TSHZ3, SLC11A1, ZNF461, AMTN, KLHL17, SIRPB1, PDE3B

Column: pcbi.1010761.s009.xlsx-Epi_GEMs-V5915
Genes (40): NBPF11, ZNF80, IGLL5, LDLRAD4, LYNX1, ATP2A3, CLEC4G, TCF4, PDE6B, PRKAR2B, APBA2, MLC1, TRERF1, PTPRN2, SOSTDC1, FRMD3, RLN1, INPP4B, KLHL17, S100Z, CCL11, NCOR2, TMEM131L, RUNX1, ADGRG5, CST6, PODXL, SERPINF1, FABP4, NTRK1, CDHR3, DOK3, DLG4, ADAMDEC1, PGF, CPQ, CDCA7, TRANK1, NHLRC4, RGS13

Column: pcbi.1010761.s009.xlsx-Epi_GEMs-V5916
Genes (36): LRFN1, FGFR1, KRT75, CYBB, SRGN, GPX3, THEMIS, PDK4, TOX, KIR3DL1, CCL18, NTNG2, GPAT3, NOXA1, FBN1, KLHL17, UBASH3B, INPP5A, CD28, TRIM58, A2M, CXCR2, ERMAP, ZNF699, KLRF1, PLEKHB1, DLC1, CD1A, ICOS, FAP, SCML4, FCER2, IDO1, ENPP5, APLNR, BEX5

Column: pcbi.1010761.s009.xlsx-Epi_GEMs-V5917
Genes (39): PECAM1, TOX2, SYP, CKM, CCL19, RASA4, CNTNAP3B, PCDH17, GBA2, SMIM43, ADRB2, C19orf38, C5AR1, SELE, CD28, PNMA5, CLDN11, SCGB1A1, MLC1, C3AR1, CRACR2A, SLC11A1, ZNF441, ZNF254, MME, PTCH2, KLHL17, RBL1, TUBB, SLC36A1, MMP23B, IQCN, HAVCR2, SPATA13, NAP1L2, SLA, C1QTNF3, SERPINA1, FXYD2

Column: pcbi.1010761.s009.xlsx-Epi_GEMs-V5918
Genes (39): PCDH17, CCL4, RFTN1, SULT1A3, ALDH1A3, ZNF585B, RAB33A, VNN2, SPRR2B, CD200R1, LRRC25, TNFSF14, LILRA1, LTF, CLEC12A, CRTAM, P2RY8, CYP4F22, CALML5, CXCR2, RGL4, SCN9A, ZSWIM1, FCRL6, SRPX, TMEM170B, SULT1B1, CDC14A, SERPINB7, SMIM22, FAM13C, FILIP1L, NEMP2, SH2D1A, CBL, CD6, KLHL17, MRPS24, ZNF708

Column: pcbi.1010761.s009.xlsx-Epi_GEMs-V5919
Genes (38): ACKR4, UPK1B, RNF125, IL11, PTPRG, RNF122, CD7, BTBD9, GABRP, ZNF525, MRC1, CAPG, RIC3, SFRP1, CD79B, CSF2RA, PLAC9, SLC49A3, HDAC9, MAN1C1, ZNF675, NOMO3, COL15A1, ABI3, CKM, CES1, B3GAT1, TNXB, NFAM1, P2RX5, RASSF4, ZNF83, MUC4, KLHL17, UCHL1, CYSLTR1, CD247, ZNG1B

Column: pcbi.1010761.s009.xlsx-Epi_GEMs-V5920
Genes (32): TSHZ1, IL1RN, PLAC9, SNAI3, PDE1B, GJB6, P2RY8, EID2B, TMEM244, ENPP5, RFESD, SNX10, TMPRSS2, KCNA3, SLC18A2, KLHL17, DKK1, PRR5L, KCNE4, KCTD7, RHEX, PIP, CHRNE, PGLYRP2, EMCN, THEMIS, CD7, TMC5, SCGB3A1, GOLGA8Q, FBP1, NFATC2

Column: pcbi.1010761.s009.xlsx-Epi_GEMs-V5921
Genes (35): RGS1, TSPOAP1, PHF7, CD74, XYLT1, NOXA1, ZNF420, MUC16, PCDH17, SCEL, OTULINL, OPRM1, FBLN7, SCGB3A1, IL2RA, ACSL6, FPR1, PEX6, C3AR1, CYBB, SYTL2, FTL, SLA, ACKR3, SLC46A3, LY9, CD300E, CNNM2, XCL2, PRG4, KRABD2, PRKCE, PLCB2, TIGIT, KLHL17

Column: pcbi.1010761.s009.xlsx-Epi_GEMs-V5922
Genes (39): CXCR3, LDB2, KRT4, EBF1, ACKR3, AGR3, CEP126, TRIM46, PRELP, THEMIS, ADAMTS10, CD6, SLITRK4, TMPRSS11E, LIPT2, CPNE7, KLHL17, MAP1LC3A, AMIGO2, PLEKHH2, C2, TMEM176B, BCKDHA, FRZB, MS4A6A, CEACAM6, SORT1, LGALS2, IL7R, BNC2, ENHO, EBLN2, HOXB2, PALM, PLAUR, KLK5, VSTM1, PABIR3, ARMH1

Column: pcbi.1010761.s009.xlsx-Epi_GEMs-V5923
Genes (41): CXorf65, CCL22, CLIC5, NAP1L3, SPATA6, RNF157, KLRD1, IL36G, IFI44L, STAT4, CD19, KLRC4, WDR27, SH2D1A, TMEM135, CD2, LY96, APOBEC3A, GRK5, CD52, SIRPG, PTGER2, MMP17, PDE6G, FCRL2, SHD, PTPRE, POU5F2, SLC24A4, AGR3, SCN9A, FSD1, SYNE3, SLC51A, KLHL17, LY86, ZNF726, CCDC141, RTN1, HP, SPRR2F

Column: pcbi.1010761.s009.xlsx-Epi_GEMs-V5924
Genes (37): VIPR1, MLC1, PLEKHB1, KLRK1, IGFL2, CD1D, ZNF439, ANTXR2, CCL13, ABCD2, FASLG, KLHL17, SLN, C1QC, CMTM2, PPP1R3F, KLK10, CCL3, KCNE4, ADAMTS6, PDLIM3, KLRG1, DPF3, DKK3, NTRK1, THEMIS, IDO1, TNFSF4, FRZB, ZNF493, ZBTB49, LGALS2, ZNF551, FCGR3A, IL33R, INPP5A, ANKRD35

Column: pcbi.1010761.s009.xlsx-Epi_GEMs-V5925
Genes (35): TXK, PDGFB, RHEX, KLRB1, AIF1, SFMBT2, TNFSF15, NOXA1, AQP9, LGALS2, ACKR4, CD52, CD27, PABPC1L, GGT1, ZNF671, IPCEF1, LGALS3, SP140, CD160, ZNF726, SLC27A2, HP, ZNF410, MMP1, PDLIM3, CD180, SPRR2A, CXCL12, KLHL17, AKR1C3, NCAM1, AMIGO2, AGFG2, ADGRG3

Column: pcbi.1010761.s009.xlsx-Epi_GEMs-V5926
Genes (38): FPR1, SCML4, POMC, ZNF738, MEOX1, CD86, MMP13, CD300LF, KLK8, STATH, SERPINB2, ARHGAP29, LST1, NLRP12, ARHGEF15, GZMH, KLHL17, YJEFN3, CD300E, ODAPH, KLRD1, CSF2, SMARCD3, FDCSP, KIR2DL4, ABCA4, CST3, LY86, CHRNE, PLAGL1, CCRL2, CD22, CD80, GALNT6, IL24, COXFA4L3, DOCK10, SLX4

Column: pcbi.1010761.s009.xlsx-Epi_GEMs-V5927
Genes (35): HIGD1B, SH2D1A, MAP3K14, TOGARAM2, GPC3, POMC, NIBAN3, ZNF382, GLIPR2, CCDC180, ATP1A3, CD34, KLRD1, GPR27, KLRC4, KCNQ1, SH2B3, COL6A3, ACTA1, KLHL17, IL11RA, S100A6, AJM1, ABCB1, FCER2, LTA, RIC3, CD1D, KLK6, COMP, CXCR5, COL3A1, SMAD9, TDO2, FPR1

Column: pcbi.1010761.s009.xlsx-Epi_GEMs-V5928
Genes (31): ZNF43, MYCT1, BST1, OLFM2, CSF2RB, CD300E, CD93, MYOM2, FMO5, PCSK1N, NATD1, CX3CR1, PRICKLE4, NCOA7, CD200R1, KLHL17, P2RY13, GOLGA8Q, THBS2, CHRNA1, CHST13, NMUR1, CD19, CCL3L3, CALHM2, DTHD1, CLEC7A, CXCL1, ZNF253, GRAMD1B, CXCL9

Column: pcbi.1010761.s009.xlsx-Epi_GEMs-V5929
Genes (37): PITPNM2, SMAD9, CLDND2, MAL, PEAR1, CCL23, TSHZ3, ZNF253, CD3G, TMEM45A, GALNT6, GRAP, KLK11, PLIN2, CABP4, CD5, CACNA2D3, TP53INP2, KRT78, SCIMP, CADM1, CXCL16, KLHL17, CD6, TLR10, BLNK, CLDN11, ESR2, RNF125, CTSD, MYEF2, NCR3, ZNF891, MYADM, SERPINE2, VCAM1, ENPP2

Column: pcbi.1010761.s009.xlsx-Epi_GEMs-V5930
Genes (39): FXYD7, EMP1, RASGRP1, UBASH3B, AEBP1, LAX1, AGAP9, PLXDC1, FCER2, SMOC2, P2RY10, TESPA1, TNFRSF1B, ALDH1A3, SEMA7A, MCEMP1, SPINK5, KLHL17, COX4I2, SNAI1, HCK, PELI3, SAMD3, MSMP, UBASH3A, APOBR, TIGD7, PLTP, SCG5, TM6SF1, FAM25A, FMO5, CA13, SAT1, VAV1, MNDA, CD8B, MMP12, RDH5

Column: pcbi.1010761.s009.xlsx-Epi_GEMs-V5931
Genes (38): DIO2, CA13, TLR8, CCDC191, AOAH, CCL7, SNTB1, PLAC9, KLHL17, PADI2, LRRC26, ENPEP, SLC6A14, CELA1, CD19, PLB1, OSBPL7, ZHX3, SLFN12L, GPR35, GZMM, ZNF385D, NTNG2, ACRBP, SHROOM4, P2RY8, FXYD2, MYCT1, NAPEPLD, SLC2A3, LRFN1, PPM1L, SLC1A7, LAIR1, CST6, CES4A, ZNF441, ABCD2

Column: pcbi.1010761.s009.xlsx-Epi_GEMs-V5932
Genes (35): SLC45A3, NLRP3, ZC3H12D, UBAP1L, SLC2A14, AQP9, SERPINB4, PPIAL4G, TNNC1, KLHL17, TPCN2, ZNF778, SLA, SCN9A, LAG3, CHI3L1, CLEC5A, ZNF626, ZNF100, CLDN11, L3MBTL3, SATB1, SIDT1, ZNF528, RAMP3, CCDC141, ACTB, RGS1, IL2RB, MRC1, NECTIN2, NCF2, ICOS, ESAM, PDLIM3

Column: pcbi.1010761.s009.xlsx-Epi_GEMs-V5933
Genes (41): PLB1, PNMA5, RAB33A, NLRP2, INPP5A, MUC4, POU5F2, TPSAB1, KLHL17, APLN, IL33, CTLA4, CIMIP2B, ZSCAN16, GPRIN3, FGF4, ZAP70, HPGD, CRABP1, CABP4, RGL4, F2R, POU2AF1, SCEL, FABP3, PXYLP1, SIRPG, PRSS57, TIMP1, SSH1, TFEC, SEMA4A, SERPINE1, NEFL, RNF125, GFI1, IL36G, GZMM, SULF1, ARK2C, MXRA5

Column: pcbi.1010761.s009.xlsx-Epi_GEMs-V5934
Genes (40): TSPAN2, C12orf42, FILIP1L, CNNM3, CALCRL, JAML, GAPT, ZNF48, ZNF678, SLA, SEC31B, SIGLEC10, KLHL17, CD300LB, SERP2, ZNF683, ACKR1, MYLK, SARDH, MAP9, TKTL1, SOX17, CD93, PRKCQ, ZNF420, MAGEE1, CD33, IFNG, F2R, CYTL1, SBK1, NAALADL1, MEFV, CD34, ALOX5, ZNF528, PNMA5, PCED1B, ANKRD22, CSF1R

Column: pcbi.1010761.s009.xlsx-Epi_GEMs-V5935
Genes (35): ZSCAN12, IGFBP7, FGFBP2, PIK3R5, KLRC4, NAALADL1, CHRNE, TYMS, ZNF569, ZSCAN18, NTNG2, TMEM176B, LIN37, TNNC2, TLR7, SAMD3, EMB, ACKR1, CD1A, FHIT, IL36G, SCN3B, TXK, OPRM1, FPR3, RGS9, FDXACB1, FGR, AMTN, DIO2, CXCL10, CCL13, GOLGA8Q, ABI3BP, KLHL17

Column: pcbi.1010761.s009.xlsx-Epi_GEMs-V5936
Genes (36): ZNF707, CLIC5, SPN, LY9, BCAT1, BEX5, CD70, RALGPS2, COL15A1, INPP4B, SULT2B1, NLRC4, CCL13, DGAT2, KLHL17, MAD2L1, SH2D1B, GIPR, ATP8B4, ADGRG5, ANKRD22, CLEC4E, ANGPT2, ZNF793, RSKR, PXDN, SLC16A10, ZNF287, MFGE8, NAP1L3, GPR141, RAB11FIP4, ZNF257, LRRC15, NLRP12, COX7A1

Column: pcbi.1010761.s009.xlsx-Epi_GEMs-V5937
Genes (36): RLN2, LYZ, AGMAT, CD1C, FAM184B, PREX1, PKHD1L1, TASL, KLHL17, PRKCB, TWIST2, BATF3, NLRP12, ZNF546, CCL22, TMEM176B, IL17RB, LILRA2, DAB2, SRGN, ZNF808, ROBO4, PPIAL4G, XCL1, TFEC, CTSW, ENTPD1, TIE1, CD247, ASS1, PAQR8, MXRA8, SOSTDC1, TYROBP, FRAT1, AP4B1
